Source: Rummagene, which extracts columns of genes from supplementary tables. Genes are given as human symbols even where the study used another organism, and not in the table's order.

Genes (6): B3GAT1 CCR5 CD4 CXCR4 IL15 IL2
Column: v1.xml-Table_1-Cellular_marker

Paper: PMC3348406
